Source: Rummagene, which extracts columns of genes from supplementary tables. Genes are given as human symbols even where the study used another organism, and not in the table's order.

Genes (54): AKAP12, BACH2, BLNK, BTG1, C6orf62, CAV1, CCL20, CD14, CD24, CD79B, CD9, CDK9, COL5A1, CRHBP, CRIM1, CXCR4, DNTT, EPAS1, FABP4, FCN1, GEM, HES1, HLA-DQA1, HLA-DQB1, HSPA1B, ID1, ID3, IGLL1, ISG20, LEF1, LPL, LRIG1, LTB, MME, NNMT, NR4A1, NR4A2, NR4A3, P4HA2, PAX5, PDE4B, POU2AF1, PPFIBP1, QRSL1, RGS1, RIMS3, SKIL, SPARCL1, SSBP2, STAG3, TCF4, VPREB1, VPREB3, ZFP36L2
Column: fonc-14-1438052.nxml-Table_2-Gene; Table10.xlsx-Sheet1-Supplementary_Table_10_List_of_B_cell_developmental_genes_differentially_expressed_between_pre_and_post-_AZA_treatment_MDS_AML_patient_samples_and_healthy_controls

Genes (50): ABL1, BCR, BMI1, BRAF, CBL, CBLB, CBLC, CD177, CDH13, CDH23, CDH3, CDK2, CDKN2A, CSF3R, CSNK1A1, EGFR, ENG, FBXW7, FLT3, G3BP1, GNAS, GNB1, HRAS, IL3, JAK1, JAK2, JAK3, JKAMP, KIT, KRAS, MPL, MTOR, NF1, NRAS, NTRK1, NUP98, PDGFRA, PDGFRB, PHLPP1, PTEN, PTPN1, PTPN11, RET, SETBP1, SH2B3, SPARC, TCL1B, TGM2, TYK2, UMODL1
Column: Table2.xlsx-Sheet1-Supplementary_Table_2_Myeloid-related_genes_included_in_the_NGS_panel

Genes (9): LUC7L2, SF1, SF3A1, SF3B1, SFPQ, SRSF2, U2AF1, USB1, ZRSR2
Column: Table2.xlsx-Sheet1-Unnamed_1

Genes (34): AEBP2, ATRX, BCOR, BCORL1, CALR, CEBPA, CREBBP, CTNNA1, CUX1, EIF2AK2, ETV6, GATA1, GATA2, IKZF1, IRF1, JARID2, MECOM, NOTCH1, NPM1, NR2F6, PBRM1, PHF19, PHF6, RARA, RPS14, RUNX1, SALL4, SBDS, SUZ12, TIMM50, TNFAIP3, TP53, UBR5, WT1
Column: Table2.xlsx-Sheet1-Unnamed_3

Genes (6): CTCF, RAD21, SMC1A, SMC3, STAG1, STAG2
Column: Table2.xlsx-Sheet1-Unnamed_4

Genes (8): ARID2, ASXL1, EP300, EZH2, KDM6A, KMT2A, KMT2D, SETD2
Column: Table2.xlsx-Sheet1-Unnamed_6

Genes (26): AEBP2, ASXL1, BCOR, CUX1, DNMT3A, GATA2, IDH2, KIT, KMT2A, KRAS, MTOR, NF1, NPM1, NRAS, PTPN11, RET, RPS14, RUNX1, SF3B1, SRSF2, STAG1, STAG2, SUZ12, TET2, TGM2, TP53
Column: Table3.xlsx-Sheet1-Unnamed_3

Genes (1278): ABCA12, ABCA7, ABCA8, ABCB5, ABCC10, ABCC8, ABHD12B, ABHD17C, ABI3BP, ABLIM1, ABRACL, ABTB1, ACACB, ACCSL, ACP5, ACSL4, ADAM19, ADAM29, ADAMTS19, ADAMTS2, ADAMTS8, ADAMTS9, ADAP2, ADGRF5, ADGRG3, ADGRG5, ADM, ADTRP, AFTPH, AGFG2, AGMO, AGPAT5, AGXT, AHDC1, AIRE, AK1, AKR1C2, ALAS1, ALDH1L1, ALG13, ALG2, ALOX12, ALOX15B, ALOX5, ALOX5AP, ALPL, AMN, AMY1A, ANAPC10, ANAPC2, ANKRD13B, ANKRD18B, ANKRD23, ANKRD65, ANKS1B, ANO1, ANTXR2, ANXA1, AP1B1, AP1S3, APBB3, APOB, APOE, AQP10, AQP5, AQP6, ARG1, ARHGAP27, ARHGAP29, ARHGAP33, ARHGAP39, ARHGAP45, ARHGEF18, ARHGEF25, ARL5B, ARL5C, ARL8B, ARMC3, ARPP21, ARRDC5, ARSA, ARX, ATAD1, ATF1, ATF7IP2, ATG2A, ATM, ATP1A3, ATP2A3, ATP2C2, ATP6V0E2, ATP8B2, AVPR2, AXL, AZIN1, B4GALNT1, B4GALNT3, BACH2, BAG4, BAHCC1, BASP1, BCAR1, BCL9L, BCR, BEND2, BEST3, BHLHE41, BLZF1, BMI1, BMP5, BRINP3, BRPF3, BTBD6, BTNL3, C14orf180, C1S, C1orf87, C21orf58, C3orf38, C3orf52, C4BPB, C4orf54, C6, C9, CA12, CA13, CA4, CABP5, CACNB1, CADM2, CALCB, CALCR, CALCRL, CAMP, CAPN3, CAPS, CAPZA2, CARD11, CARHSP1, CASP4, CASR, CAVIN2, CBX5, CBX7, CCBE1, CCDC116, CCDC126, CCDC24, CCDC78, CCDC88B, CCDC9B, CCL2, CCL5, CCNB1IP1, CCNJ, CCR1, CCSER1, CD14, CD163, CD177, CD19, CD22, CD24, CD244, CD27, CD300E, CD4, CD44, CD72, CD79A, CD79B, CD86, CD96, CDA, CDC25B, CDC42BPG, CDH13, CDH4, CDH5, CDH7, CDH9, CDK5R1, CDK5RAP3, CDKL1, CDRT4, CEACAM3, CEACAM8, CEMIP2, CFAP210, CFAP300, CFAP47, CFAP58, CFHR3, CGNL1, CH25H, CHI3L1, CHIT1, CHL1, CHMP2B, CHST7, CHTF18, CIITA, CILP, CISH, CIT, CKAP4, CLEC20A, CLEC2B, CLEC2D, CLEC7A, CLTCL1, CMPK2, CMTM2, CNGB3, CNIH1, CNIH4, CNTN3, CNTN5, CNTN6, COG8, COL12A1, COL19A1, COL1A1, COL1A2, COL26A1, COL4A1, COL4A2, COL4A5, COL5A1, COLQ, COMMD6, COPS2, CORO1C, CORO6, COX6B2, COX7A2L, CPA6, CPLX1, CPNE5, CPT1B, CRABP1, CRACR2A, CREB3L1, CREBBP, CRH, CRIPT, CRIPTO, CRISP2, CRISP3, CRISPLD2, CRMP1, CROCC, CRYBG1, CSAG3, CSF2, CSGALNACT1, CSPG5, CTSH, CTSS, CTTN, CUL9, CXCL12, CXCL3, CXCL9, CXCR1, CXCR2, CYB561D1, CYCS, CYFIP2, CYGB, CYP4F3, CYP4Z1, DAAM2, DAPK2, DBH, DCTN6, DCUN1D2, DCUN1D3, DDR1, DDR2, DDX11, DDX3Y, DEFA1, DEFA1B, DEFA3, DEFA4, DENND2B, DEXI, DGKA, DGKD, DHX37, DIRAS3, DLD, DLEU7, DLK1, DLX5, DNAH9, DNAI1, DNAI3, DNAJB2, DNAJB4, DNAJC1, DNER, DNHD1, DNTT, DOK3, DOK7, DPEP3, DPM1, DPYSL4, DSC1, DSCAM, DSTN, DTX1, DUSP10, DUSP11, DUSP13B, DUSP14, DYRK2, DYSF, E2F1, E2F2, EBF1, EBF3, ECE1, EDEM1, EEF1B2, EEIG1, EFHD1, EFNA1, EFNA5, EGFR, EHD4, EIF1AY, EIF2AK3, EIF3E, ELAPOR1, ELN, ELOC, EMC2, EME1, EME2, EML3, EML6, EMX2, ENKUR, ENTPD4, ENY2, EPB41L4B, EPHA4, EPHA5, EPHA6, EPHX1, EPX, ERI1, ERP27, ERVFRD-1, ESPL1, ETFRF1, EVI2A, EYA4, F11R, F5, FAM149A, FAM163B, FAM193B, FAM20A, FAM3D, FAM43A, FAM53B, FAM9B, FAXDC2, FBXO17, FBXO30, FBXO34, FBXO8, FCAR, FCER1G, FCMR, FCRL1, FCRL3, FCRL5, FER1L5, FERMT2, FFAR4, FGFR1OP2, FHIT, FHL3, FHOD3, FKBP14, FLNB, FMO2, FNDC1, FNDC5, FOLR2, FOXA1, FOXD2, FOXF2, FOXP2, FPR1, FRMD5, FSCN2, FSTL4, FUCA1, G3BP2, G6PD, GAB1, GABRA1, GABRG3, GADL1, GAL3ST2, GALNT17, GALNT3, GAREM1, GAS1, GAS7, GBP2, GCN1, GCSAM, GDPD4, GFRA2, GH1, GHRHR, GIGYF1, GIPR, GJB6, GLA, GLDC, GLDN, GLP2R, GLRA3, GLT1D1, GLYCTK, GNA15, GNAO1, GNAZ, GNG7, GNPDA2, GOLT1A, GOLT1B, GPA33, GPATCH11, GPC2, GPER1, GPN3, GPR137B, GPR176, GPR82, GPR88, GRB14, GRB7, GRIA2, GRIA4, GRIK2, GRIN2B, GRIN3A, GSKIP, GSTA1, GTF2B, GUCY1A2, GUCY2C, H2AC13, H2AC8, H2BC10, H2BC12L, H2BC13, H2BC6, H4C4, H4C9, HAMP, HAS1, HBG1, HBG2, HCCS, HCFC1, HDAC7, HESX1, HGFAC, HHAT, HHIP, HIP1R, HIRA, HLF, HMCN2, HMGCR, HMHB1, HNRNPCL2, HOOK2, HOPX, HOXA7, HOXA9, HOXC4, HP, HPS4, HPX, HRH3, HRK, HS3ST2, HS3ST3A1, HS3ST3B1, HS6ST3, HSBP1L1, HSD11B1, HSD17B11, HSPA13, HSPA5, HTRA1, HTRA3, IFI30, IFNLR1, IGF2, IGF2R, IGFBP3, IKZF3, IL11, IL13, IL18BP, IL33R, IL3RA, IMMP1L, IMPA1, IMPG2, INHBA, INO80, INO80E, INPPL1, INSM2, INSYN1, INTS1, INTS3, IQCN, IRF4, IRS2, IRX2, ITGAM, ITIH3, ITM2A, IZUMO4, JADE2, JAGN1, JAKMIP3, JAM2, JCHAIN, JMJD7-PLA2G4B, KANK2, KAT2B, KBTBD3, KBTBD8, KCNA3, KCNE4, KCNK1, KCNK17, KCNT2, KCNU1, KCNV1, KCTD12, KCTD17, KCTD9, KDM5D, KGD4, KIAA0040, KIAA0319, KIAA1586, KIAA1755, KIF12, KIF21B, KIF26A, KIF4B, KIF5A, KIF5C, KLF15, KLF4, KLHL14, KLHL3, KLHL4, KLKB1, KNL1, KRAS, KRT16, KRT18, KRT5, KRT8, KRT80, KRTAP5-9, KRTCAP3, L1TD1, L3HYPDH, L3MBTL1, LAPTM4A, LARGE2, LCN10, LCN2, LCN6, LDB2, LDLRAD4, LEF1, LEPROT, LETM2, LGALS3, LGI1, LGR6, LGSN, LHPP, LHX1, LILRB1, LILRB2, LILRB5, LIMD1, LIN7C, LMF1, LMTK2, LOC102724737, LOC122513141, LOC124903372, LOC124904542, LPIN3, LRIG1, LRP10, LRP12, LRP2, LRP5, LRRC14B, LRRC15, LRRC25, LRRC37A3, LRRC38, LRRC4, LRRC8B, LRRK2, LSM1, LTBP2, LTF, LUZP1, LY6H, LY6K, LY96, LYPLA1, LYSMD2, LYSMD3, MAGED4, MAMDC2, MAN1C1, MAP3K10, MAP3K6, MAP3K7CL, MAP6, MARCHF1, MARCO, MARK1, MBIP, MCM3AP, MCOLN1, MCOLN3, MED21, MED30, MED8, MEIS3, MEOX1, MET, MFAP4, MFAP5, MFGE8, MGAT5, MICAL1, MIGA2, MINK1, MISO1, MKI67, MKNK2, MKX, MLH3, MLXIP, MMP25, MMP8, MMP9, MORF4L2, MORN3, MPEG1, MPPED2, MROH2B, MROH7, MRPL13, MRPL15, MRPL50, MS4A1, MSANTD4, MSMO1, MT1X, MTERF3, MTHFD2, MTHFR, MUC3A, MXD3, MYBL1, MYBL2, MYBPC1, MYBPC2, MYH11, MYH13, MYH14, MYH2, MYH9, MYL9, MYLK, MYO15B, MYO18A, MYO18B, MYO1C, MYO3A, MYO5B, MYO6, MYOF, NACA2, NANOS3, NBEAL2, NBPF15, NCK1, NCOA7, NDOR1, NECAB2, NEIL1, NETO1, NETO2, NEU4, NGB, NGFR, NIBAN3, NID2, NIFK, NKX2-3, NLRC5, NLRP1, NLRP14, NLRP6, NLRP7, NMUR2, NOL12, NOS1AP, NPAS3, NPIPA1, NPIPA7, NPIPB13, NPIPB4, NPIPB5, NPY, NPY1R, NRG4, NRGN, NRIP2, NRXN3, NSG1, NTM, NTNG1, NTRK1, NTRK2, NUP54, NWD1, OBI1, OBSCN, OCM, OGDHL, OLAH, OLFM4, OMD, OR13A1, OR1A1, OR2D3, OR6K3, OR9G1, ORM1, ORM2, OSGIN2, OTX1, P2RX5, P2RY12, P2RY14, P4HA2, PABPC3, PAG1, PALMD, PAN2, PAPPA, PAPPA2, PAQR4, PASK, PATL2, PAX3, PAX5, PAX6, PCDH10, PCDH11X, PCDH15, PCDH19, PCDH9, PCED1B, PCNP, PCOLCE, PCSK9, PDCD1, PDCD10, PDE5A, PDK4, PDZD2, PDZD4, PDZK1IP1, PDZRN4, PEAK3, PELI3, PEX2, PF4V1, PFAS, PFDN4, PFKFB2, PGLYRP1, PHF24, PIDD1, PIEZO2, PIGA, PIK3CB, PIK3CD, PILRA, PITPNM2, PIWIL1, PKHD1, PKMYT1, PLAT, PLBD1, PLCB3, PLCG1, PLCXD3, PLD1, PLEKHG2, PLGLB1, PLIN4, PLPP3, PLTP, PLVAP, PLXDC1, PLXNA1, PLXNA3, PLXNC1, PMP2, PNPLA6, PNPLA7, POF1B, POLE, POLR1F, POLR2J2, POU2AF1, POU2AF3, POU4F1, POU6F2, PPA1, PPARG, PPBP, PPIL4, PPM1H, PPP1R12C, PPP1R37, PPP1R3F, PPP2R2B, PPP2R2C, PRCD, PRELID3A, PREX1, PRG3, PRKCE, PRKD1, PRKG2, PRKX, PRR22, PRRC2A, PRRG4, PRRT1B, PRRT2, PRSS33, PSAP, PSMD12, PTCH2, PTCRA, PTGDS, PTH2R, PTP4A1, PTPN3, PTPN5, PUS10, PVALB, QPCT, RAB11FIP1, RAB33A, RAB43, RAB8B, RAG1, RALA, RALGPS1, RAMP2, RAPGEF2, RAPH1, RASGRP1, RASGRP2, RBM14-RBM4, RBM20, RBP3, RCSD1, RDH10, RELN, REM2, RERG, RETN, RFX1, RGCC, RGL3, RGPD1, RGPD2, RGS11, RGS6, RHPN1, RIC3, RIMS3, RIPK2, RNF133, RNF152, RNF2, RNF213, RNF43, RP1, RPF2, RPL12, RPL21, RPL24, RPL27A, RPL31, RPL32, RPL34, RPL37, RPL39, RPL5, RPL7, RPL9, RPLP1, RPP14, RPS12, RPS13, RPS18, RPS19, RPS20, RPS21, RPS24, RPS27A, RPS29, RPS3, RPS3A, RPS4Y1, RPS5, RPS6, RPS8, RRN3, RSL24D1, RTEL1, RUBCNL, RXFP4, RYR3, S100A12, S100A8, S100A9, S100Z, SACK1A, SAMD1, SAPCD1, SARM1, SAXO4, SBF1, SCGB1C1, SCHIP1, SCIMP, SCML1, SCN4A, SCN5A, SCOC, SCPEP1, SCRIB, SCTR, SDK2, SDR39U1, SEMA3E, SEMA4F, SEMA6A, SEMA6C, SEPTIN1, SEPTIN9, SERPINA1, SERPINF1, SERTAD4, SFRP1, SGK1, SGSM2, SH2D1A, SH2D4B, SH3TC1, SHISA2, SIAH2, SIGLEC11, SIGLEC7, SIM1, SINHCAF, SIT1, SIX2, SLC12A3, SLC12A9, SLC15A3, SLC16A4, SLC17A8, SLC19A3, SLC1A3, SLC1A6, SLC22A17, SLC23A1, SLC25A4, SLC26A1, SLC27A2, SLC28A3, SLC35D1, SLC35F6, SLC38A11, SLC39A8, SLC44A2, SLC48A1, SLC4A10, SLC5A12, SLC5A8, SLC5A9, SLC6A19, SLC7A10, SLC7A3, SLC7A6, SLC7A7, SLCO2B1, SLFNL1, SLITRK6, SMIM44, SNAI2, SNAPC1, SNCAIP, SNTA1, SNX25, SNX29, SOCS2, SOSTDC1, SOX5, SP7, SPAG5, SPANXB1, SPART, SPATA21, SPATA31G1, SPC24, SPDYE2, SPDYE2B, SPDYE5, SPON1, SPPL2B, SPSB1, SPTBN1, SPTBN5, SQLE, SRGAP2, SRPX2, SRRM4, SSTR2, SSX2IP, ST3GAL5, ST8SIA1, ST8SIA3, STARD3NL, STARD9, STEAP1, STIMATE-MUSTN1, STK38L, STPG3, STPG4, SULT1A1, SYN3, SYNDIG1, SYNE1, SYNE2, SYNE3, SYNPO2, SYSRN, SYT15, SYT6, SYT7, SYVN1, TACR2, TAFA1, TAFA2, TAGLN, TAS1R3, TBC1D10C, TBC1D30, TBCD, TBX18, TCEAL8, TCF3, TCF7L1, TCOF1, TDG, TDRD12, TEAD1, TENM2, TENM3, TEX15, TEX30, TEX54, TF, TFEC, TFPI, TGDS, THRB, TIAM2, TINAGL1, TLCD3B, TLE1, TLN2, TMA7B, TMCC1, TMED7, TMEM131L, TMEM132B, TMEM151B, TMEM156, TMEM179, TMEM243, TMEM35A, TMEM38A, TMEM38B, TMEM45B, TMEM63A, TMEM68, TMEM70, TMPRSS15, TMPRSS2, TMSB4Y, TMTC1, TNC, TNFRSF10B, TNFRSF13C, TNFSF9, TNK2, TOP2B, TOX2, TOX3, TP53AIP1, TP53I11, TPMT, TPO, TPT1, TRANK1, TRAPPC14, TRAPPC2B, TRAPPC3L, TRARG1, TRDN, TREML1, TRHDE, TRIM40, TRIM48, TRIM50, TRIM73, TRIM74, TRPM3, TRPV1, TSBP1, TSC22D1, TSLP, TSPAN14, TTC16, TTC21A, TTLL3, TUBA4A, TUBA4B, TUBB1, TUBB3, TVP23B, TWSG1, TXNDC9, TYK2, TYMP, UBALD2, UBE2W, UHRF1, UNC5D, UNKL, UPK3B, UPK3BL2, USP6, USP9Y, UTP11, UTP23, UTRN, UTY, VAMP7, VASN, VAT1L, VCAM1, VEPH1, VIL1, VPREB1, VPREB3, VPS26A, VPS26B, VPS37A, VSIG10, VSIG2, VSIG4, VSTM2L, VTCN1, VWA5B1, VXN, WDFY4, WDR44, WDR62, WDR90, WFS1, WNT2B, WT1, WTIP, YAE1, YIPF7, YOD1, YPEL1, YPEL3, ZAP70, ZBTB12, ZBTB18, ZBTB40, ZBTB6, ZBTB8A, ZC3H12D, ZCCHC14, ZCCHC17, ZDHHC8, ZFAND1, ZFAND6, ZFP36L2, ZFY, ZMAT4, ZMYM6, ZMYND15, ZNF14, ZNF165, ZNF195, ZNF222, ZNF267, ZNF273, ZNF316, ZNF322, ZNF35, ZNF419, ZNF423, ZNF44, ZNF440, ZNF521, ZNF571, ZNF597, ZNF613, ZNF614, ZNF615, ZNF627, ZNF649, ZNF670, ZNF723, ZNF823, ZNF862, ZNF93, ZNF99, ZSCAN32, ZSWIM8, ZZEF1
Column: Table4.xlsx-Sheet1-Supplementary_Table_4_List_of_genes_differentially_expressed_between_pre-treatment_MDS_AML_CD34_cells_and_healthy_controls

Genes (1271): ABCA12, ABCA7, ABCA8, ABCB5, ABCC10, ABCC8, ABHD12B, ABHD17C, ABI3BP, ABLIM1, ABRACL, ABTB1, ACACB, ACCSL, ACP5, ACSL4, ADAM19, ADAM29, ADAMTS19, ADAMTS2, ADAMTS8, ADAMTS9, ADAP2, ADGRF5, ADGRG3, ADGRG5, ADM, ADTRP, AFTPH, AGFG2, AGMO, AGPAT5, AGXT, AHDC1, AIRE, AK1, AKR1C2, ALAS1, ALDH1L1, ALG13, ALG2, ALOX12, ALOX15B, ALOX5, ALOX5AP, ALPL, AMN, AMY1A, ANAPC10, ANAPC2, ANKRD13B, ANKRD18B, ANKRD23, ANKRD65, ANKS1B, ANO1, ANTXR2, ANXA1, AP1B1, AP1S3, APBB3, APOB, APOE, AQP10, AQP5, AQP6, ARG1, ARHGAP27, ARHGAP29, ARHGAP33, ARHGAP39, ARHGAP45, ARHGEF18, ARHGEF25, ARL5B, ARL5C, ARL8B, ARMC3, ARPP21, ARRDC5, ARSA, ARX, ATAD1, ATF1, ATF7IP2, ATG2A, ATM, ATP1A3, ATP2A3, ATP2C2, ATP6V0E2, ATP8B2, AVPR2, AXL, AZIN1, B4GALNT1, B4GALNT3, BACH2, BAG4, BAHCC1, BASP1, BCAR1, BCL9L, BCR, BEND2, BEST3, BHLHE41, BLZF1, BMI1, BMP5, BRINP3, BRPF3, BTBD6, BTNL3, C14orf180, C1S, C1orf87, C21orf58, C3orf38, C3orf52, C4BPB, C4orf54, C6, C9, CA12, CA13, CA4, CABP5, CACNB1, CADM2, CALCB, CALCR, CALCRL, CAMP, CAPN3, CAPS, CAPZA2, CARD11, CARHSP1, CASP12, CASP4, CASR, CAVIN2, CBX5, CBX7, CCBE1, CCDC116, CCDC126, CCDC24, CCDC78, CCDC88B, CCDC9B, CCL2, CCL5, CCNB1IP1, CCNJ, CCR1, CCSER1, CD14, CD163, CD177, CD19, CD22, CD24, CD244, CD27, CD300E, CD4, CD44, CD72, CD79A, CD79B, CD86, CD96, CDA, CDC25B, CDC42BPG, CDH13, CDH4, CDH5, CDH7, CDH9, CDK5R1, CDK5RAP3, CDKL1, CDRT4, CEACAM3, CEACAM8, CEMIP2, CFAP210, CFAP300, CFAP47, CFAP58, CFHR3, CGNL1, CH25H, CHI3L1, CHIT1, CHL1, CHMP2B, CHST7, CHTF18, CIITA, CILP, CISH, CIT, CKAP4, CLEC20A, CLEC2B, CLEC2D, CLEC7A, CLTCL1, CMPK2, CMTM2, CNGB3, CNIH1, CNIH4, CNTN3, CNTN5, CNTN6, COG8, COL12A1, COL19A1, COL1A1, COL1A2, COL26A1, COL4A1, COL4A2, COL4A5, COL5A1, COLQ, COMMD6, COPS2, CORO1C, CORO6, COX6B2, COX7A2L, CPA6, CPLX1, CPNE5, CPT1B, CRABP1, CRACR2A, CREB3L1, CREBBP, CRH, CRIPT, CRIPTO, CRISP2, CRISP3, CRISPLD2, CRMP1, CROCC, CRYBG1, CSAG3, CSF2, CSGALNACT1, CSPG5, CTSH, CTSS, CTTN, CUL9, CXCL12, CXCL3, CXCL9, CXCR1, CXCR2, CYB561D1, CYCS, CYFIP2, CYGB, CYP2D7, CYP4F3, CYP4Z1, DAAM2, DAPK2, DBH, DCTN6, DCUN1D2, DCUN1D3, DDR1, DDR2, DDX11, DDX3Y, DEFA1, DEFA1B, DEFA3, DEFA4, DENND2B, DEXI, DGKA, DGKD, DHX37, DIRAS3, DLD, DLEU7, DLK1, DLX5, DNAH9, DNAI1, DNAI3, DNAJB2, DNAJB4, DNAJC1, DNER, DNHD1, DNTT, DOK3, DOK7, DPEP3, DPM1, DPYSL4, DSC1, DSCAM, DSTN, DTX1, DUSP10, DUSP11, DUSP14, DYRK2, DYSF, E2F1, E2F2, EBF1, EBF3, ECE1, EDEM1, EEF1B2, EEIG1, EFHD1, EFNA1, EFNA5, EGFR, EHD4, EIF1AY, EIF2AK3, EIF3E, ELAPOR1, ELN, ELOC, EMC2, EME1, EME2, EML3, EML6, EMX2, ENKUR, ENTPD4, ENY2, EPB41L4B, EPHA4, EPHA5, EPHA6, EPHX1, EPX, ERI1, ERP27, ERVFRD-1, ESPL1, ETFRF1, EVI2A, EYA4, F11R, F5, FAM149A, FAM163B, FAM193B, FAM20A, FAM3D, FAM43A, FAM53B, FAM9B, FAXDC2, FBXO17, FBXO30, FBXO34, FBXO8, FCAR, FCER1G, FCMR, FCRL1, FCRL3, FCRL5, FER1L5, FERMT2, FFAR4, FGFR1OP2, FHIT, FHL3, FHOD3, FKBP14, FLNB, FMO2, FNDC1, FNDC5, FOLR2, FOXA1, FOXD2, FOXF2, FOXP2, FPR1, FRMD5, FSCN2, FSTL4, FUCA1, G3BP2, G6PD, GAB1, GABRA1, GABRG3, GADL1, GAL3ST2, GALNT17, GALNT3, GAREM1, GAS1, GAS7, GBP2, GCN1, GCSAM, GDPD4, GFRA2, GH1, GHRHR, GIGYF1, GIPR, GJB6, GLA, GLDC, GLDN, GLP2R, GLRA3, GLT1D1, GLYCTK, GNA15, GNAO1, GNAZ, GNG7, GNPDA2, GOLT1A, GOLT1B, GPA33, GPATCH11, GPC2, GPER1, GPN3, GPR137B, GPR176, GPR82, GPR88, GRB14, GRB7, GRIA2, GRIA4, GRIK2, GRIN2B, GRIN3A, GSKIP, GSTA1, GTF2B, GUCY1A2, GUCY2C, H2AC13, H2AC8, H2BC12L, H2BC13, H4C4, H4C9, HAMP, HAS1, HBG1, HBG2, HCCS, HCFC1, HDAC7, HESX1, HGFAC, HHAT, HHIP, HIP1R, HIRA, HLF, HMCN2, HMGCR, HMHB1, HNRNPCL2, HOOK2, HOPX, HOXA7, HOXA9, HOXC4, HP, HPS4, HPX, HRH3, HRK, HS3ST2, HS3ST3A1, HS3ST3B1, HS6ST3, HSBP1L1, HSD11B1, HSD17B11, HSPA13, HSPA5, HTRA1, HTRA3, IFI30, IFNLR1, IGF2, IGF2R, IGFBP3, IKZF3, IL11, IL13, IL18BP, IL33R, IL3RA, IMMP1L, IMPA1, IMPG2, INHBA, INO80, INO80E, INPPL1, INSM2, INSYN1, INTS1, INTS3, IQCN, IRF4, IRS2, IRX2, ITGAM, ITIH3, ITM2A, IZUMO4, JADE2, JAGN1, JAKMIP3, JAM2, JCHAIN, JMJD7-PLA2G4B, KANK2, KAT2B, KBTBD3, KBTBD8, KCNA3, KCNE4, KCNK1, KCNK17, KCNT2, KCNU1, KCNV1, KCTD12, KCTD17, KCTD9, KDM5D, KGD4, KIAA0040, KIAA0319, KIAA1586, KIAA1755, KIF12, KIF21B, KIF26A, KIF4B, KIF5A, KIF5C, KLF15, KLF4, KLHL14, KLHL3, KLHL4, KLKB1, KNL1, KRAS, KRT16, KRT18, KRT5, KRT8, KRT80, KRTAP5-9, KRTCAP3, L1TD1, L3HYPDH, L3MBTL1, LAPTM4A, LARGE2, LCN10, LCN2, LCN6, LDB2, LDLRAD4, LEF1, LEPROT, LETM2, LGALS3, LGI1, LGR6, LGSN, LHPP, LHX1, LILRB1, LILRB2, LILRB5, LIMD1, LIN7C, LMF1, LMTK2, LOC102723407, LPIN3, LRIG1, LRP10, LRP12, LRP2, LRP5, LRRC14B, LRRC15, LRRC25, LRRC37A3, LRRC38, LRRC4, LRRC8B, LRRK2, LSM1, LTBP2, LTF, LUZP1, LY6H, LY6K, LY96, LYPLA1, LYSMD2, LYSMD3, MAGED4, MAMDC2, MAN1C1, MAP3K10, MAP3K6, MAP3K7CL, MAP6, MARCO, MARK1, MBIP, MCM3AP, MCOLN1, MCOLN3, MED21, MED30, MED8, MEIS3, MEOX1, MET, MFAP4, MFAP5, MFGE8, MGAT5, MICAL1, MIGA2, MINK1, MISO1, MKI67, MKNK2, MKX, MLH3, MLXIP, MMP25, MMP8, MMP9, MORF4L2, MORN3, MPEG1, MPPED2, MROH2B, MROH7, MRPL13, MRPL15, MRPL50, MS4A1, MSANTD4, MSMO1, MT1X, MTERF3, MTHFD2, MTHFR, MUC3A, MXD3, MYBL1, MYBL2, MYBPC1, MYBPC2, MYH11, MYH13, MYH14, MYH2, MYH9, MYL9, MYLK, MYO15B, MYO18A, MYO18B, MYO1C, MYO3A, MYO5B, MYO6, MYOF, NACA2, NANOS3, NBEAL2, NBPF15, NCK1, NCOA7, NDOR1, NECAB2, NEIL1, NETO1, NETO2, NEU4, NGB, NGFR, NIBAN3, NID2, NIFK, NKX2-3, NLRC5, NLRP1, NLRP14, NLRP6, NLRP7, NMUR2, NOL12, NOS1AP, NPAS3, NPIPA1, NPIPA7, NPIPB13, NPIPB3, NPIPB4, NPIPB5, NPY, NPY1R, NRG4, NRGN, NRIP2, NRXN3, NSG1, NTM, NTNG1, NTRK1, NTRK2, NUP54, NWD1, OBI1, OBSCN, OCM, OGDHL, OLAH, OLFM4, OMD, OR13A1, OR1A1, OR2D3, OR6K3, OR9G1, ORM1, ORM2, OSGIN2, OTX1, P2RX5, P2RY12, P2RY14, P4HA2, PABPC3, PAG1, PALM2AKAP2, PALMD, PAN2, PAPPA, PAPPA2, PAQR4, PASK, PATL2, PAX3, PAX5, PAX6, PCDH10, PCDH11X, PCDH15, PCDH19, PCDH9, PCED1B, PCNP, PCOLCE, PCSK9, PDCD1, PDCD10, PDE5A, PDK4, PDZD2, PDZD4, PDZK1IP1, PDZRN4, PEAK3, PELI3, PEX2, PF4V1, PFAS, PFDN4, PFKFB2, PGLYRP1, PHF24, PIDD1, PIEZO2, PIGA, PIK3CB, PIK3CD, PILRA, PITPNM2, PIWIL1, PKHD1, PKMYT1, PLAT, PLBD1, PLCB3, PLCG1, PLCXD3, PLD1, PLEKHG2, PLGLB1, PLIN4, PLPP3, PLTP, PLVAP, PLXDC1, PLXNA1, PLXNA3, PLXNC1, PMP2, PNPLA6, PNPLA7, POF1B, POLE, POLR1F, POLR2J2, POU2AF1, POU2AF3, POU4F1, POU6F2, PPA1, PPARG, PPBP, PPIL4, PPM1H, PPP1R12C, PPP1R37, PPP1R3F, PPP2R2B, PPP2R2C, PRCD, PRELID3A, PREX1, PRG3, PRKCE, PRKD1, PRKG2, PRKX, PRR22, PRRC2A, PRRC2B, PRRG4, PRRT1B, PRRT2, PRSS33, PSAP, PSMD12, PTCH2, PTCRA, PTGDS, PTH2R, PTP4A1, PTPN3, PTPN5, PUS10, PVALB, QPCT, RAB11FIP1, RAB33A, RAB43, RAB8B, RAG1, RALA, RALGPS1, RAMP2, RAPGEF2, RAPH1, RASGRP1, RASGRP2, RBM14-RBM4, RBM20, RBP3, RCSD1, RDH10, RELN, REM2, RERG, RETN, RFX1, RGCC, RGL3, RGPD1, RGPD2, RGS11, RGS6, RHPN1, RIC3, RIMS3, RIPK2, RNF133, RNF152, RNF2, RNF213, RNF43, ROPN1L, RP1, RPF2, RPL12, RPL21, RPL24, RPL27A, RPL31, RPL32, RPL34, RPL37, RPL39, RPL5, RPL7, RPL9, RPLP1, RPP14, RPS12, RPS13, RPS18, RPS19, RPS20, RPS21, RPS24, RPS27A, RPS29, RPS3, RPS3A, RPS4Y1, RPS5, RPS6, RPS8, RRN3, RSL24D1, RTEL1, RUBCNL, RXFP4, RYR3, S100A12, S100A8, S100A9, S100Z, SACK1A, SAMD1, SAPCD1, SARM1, SAXO4, SBF1, SCGB1C1, SCHIP1, SCIMP, SCML1, SCN4A, SCN5A, SCOC, SCPEP1, SCRIB, SCTR, SDK2, SDR39U1, SEMA3E, SEMA4F, SEMA6A, SEMA6C, SERPINA1, SERPINF1, SERTAD4, SFRP1, SGK1, SGSM2, SH2D1A, SH2D4B, SH3TC1, SHISA2, SIAH2, SIGLEC11, SIGLEC7, SIM1, SINHCAF, SIT1, SIX2, SLC12A3, SLC12A9, SLC15A3, SLC16A4, SLC17A8, SLC19A3, SLC1A3, SLC1A6, SLC22A17, SLC23A1, SLC25A4, SLC26A1, SLC27A2, SLC28A3, SLC35D1, SLC35F6, SLC38A11, SLC39A8, SLC44A2, SLC48A1, SLC4A10, SLC5A12, SLC5A8, SLC5A9, SLC6A19, SLC7A10, SLC7A3, SLC7A6, SLC7A7, SLCO2B1, SLFNL1, SLITRK6, SNAI2, SNAPC1, SNCAIP, SNTA1, SNX25, SNX29, SOCS2, SOSTDC1, SOX5, SP7, SPAG5, SPANXB1, SPART, SPATA21, SPATA31G1, SPC24, SPDYE2, SPDYE2B, SPDYE5, SPON1, SPPL2B, SPSB1, SPTBN1, SPTBN5, SQLE, SRGAP2, SRPX2, SRRM4, SSTR2, SSX2IP, ST3GAL5, ST8SIA1, ST8SIA3, STARD3NL, STARD9, STEAP1, STIMATE-MUSTN1, STK38L, STPG3, STPG4, SULT1A1, SYN3, SYNDIG1, SYNE1, SYNE2, SYNE3, SYNPO2, SYT15, SYT6, SYT7, SYVN1, TACR2, TAFA1, TAFA2, TAGLN, TAS1R3, TBC1D10C, TBC1D30, TBCD, TBX18, TCEAL8, TCF3, TCF7L1, TCOF1, TDG, TDRD12, TEAD1, TENM2, TENM3, TEX15, TEX30, TEX54, TF, TFEC, TFPI, TGDS, THRB, TIAM2, TINAGL1, TLCD3B, TLE1, TLN2, TMCC1, TMED7, TMEM131L, TMEM132B, TMEM151B, TMEM156, TMEM179, TMEM243, TMEM35A, TMEM38A, TMEM38B, TMEM45B, TMEM63A, TMEM68, TMEM70, TMPRSS15, TMPRSS2, TMSB4Y, TMTC1, TNC, TNFRSF10B, TNFRSF13C, TNFSF9, TNK2, TOP2B, TOX2, TOX3, TP53AIP1, TP53I11, TPMT, TPO, TPT1, TRANK1, TRAPPC14, TRAPPC2B, TRAPPC3L, TRARG1, TRDN, TREML1, TRHDE, TRIM40, TRIM48, TRIM50, TRIM73, TRIM74, TRPM3, TRPV1, TSBP1, TSC22D1, TSLP, TSPAN14, TTC16, TTC21A, TTLL3, TUBA4A, TUBA4B, TUBB1, TUBB3, TVP23B, TWSG1, TXNDC9, TYK2, TYMP, UBALD2, UBE2W, UHRF1, UNC5D, UNKL, UPK3B, USP6, USP9Y, UTP11, UTP23, UTRN, UTY, VAMP7, VASN, VAT1L, VCAM1, VEPH1, VIL1, VPREB1, VPREB3, VPS26A, VPS26B, VPS37A, VSIG10, VSIG2, VSIG4, VSTM2L, VTCN1, VWA5B1, VXN, WDFY4, WDR44, WDR62, WDR90, WFS1, WNT2B, WT1, WTIP, YAE1, YIPF7, YOD1, YPEL1, YPEL3, ZAP70, ZBTB12, ZBTB18, ZBTB40, ZBTB6, ZBTB8A, ZC3H12D, ZCCHC14, ZCCHC17, ZDHHC8, ZFAND1, ZFAND6, ZFP36L2, ZFY, ZMAT4, ZMYM6, ZMYND15, ZNF14, ZNF165, ZNF195, ZNF222, ZNF267, ZNF273, ZNF316, ZNF322, ZNF35, ZNF419, ZNF423, ZNF44, ZNF440, ZNF521, ZNF571, ZNF597, ZNF613, ZNF614, ZNF615, ZNF627, ZNF649, ZNF670, ZNF723, ZNF823, ZNF862, ZNF93, ZNF99, ZSCAN32, ZSWIM8, ZZEF1
Column: Table4.xlsx-Sheet1-Unnamed_1

Paper: PMC11456566
